Paper: PMC8264217
Gene lists read by software from the paper's tables and supplementary files (Rummagene). Names were converted to human gene symbols, whatever the organism studied; row order is not kept.

Column: main.nxml--Gene
Caption: 0.135 ng/μl cDNA template were added to the reaction mix. Primers (Eurogentec, Liege, Belgium, **Table 1**)  Primers used for RT-PCRCD36FABP4FASNLeptinPPARγCANXRPL19
Genes (5): CANX, CD36, FABP4, FASN, RPL19
